Paper: PMC13001248
Source: Rummagene, which extracts columns of genes from supplementary tables. Genes are given as human symbols even where the study used another organism, and not in the table's order.

Column: 12967_2026_7917_MOESM7_ESM.xlsx-DEGs_MAGA_high_vs_low-Unnamed_0
Genes (1746): A2M, ABCA10, ABCA12, ABCA3, ABCA8, ABCB9, ABCC8, ABCE1, ABCF3, ABHD10, ABHD11, ABI3BP, ABL2, ACAD9, ACADL, ACKR1, ACOXL, ACP3, ACTG2, ACTL6A, ACTN4, ADAM17, ADAM33, ADAMTS1, ADAMTS8, ADGB, ADGRF1, ADGRF4, ADH1B, ADHFE1, ADK, ADORA1, ADORA2B, AGER, AGO2, AGR3, AGRN, AHNAK2, AIM2, AIMP2, AK4, AKR1B15, AKR1E2, AKT2, ALDH1A1, ALDH1B1, ALDH3A1, ALDH3B2, ALDOA, ALG10, ALG10B, ALG3, ALKAL2, ALOX15B, ALPL, ALYREF, AMIGO2, AMY1C, ANG, ANGPT1, ANGPTL4, ANKIB1, ANKLE2, ANKRD1, ANKRD29, ANKRD36, ANLN, ANP32E, ANXA10, AOC3, AOX1, AP1S1, AP1S3, APBB1, APOBEC3B, AQP4, AQP5, ARHGAP11A, ARHGAP11B, ARHGEF39, ARL17A, ARL4D, ARL6IP6, ARMC10, ARPC1A, ARPC4-TTLL3, ASF1B, ASPH, ASPHD1, ASPM, ASPN, ATAD2, ATAD3A, ATAD5, ATG9B, ATIC, ATOH8, ATP11B, ATP13A3, ATP5MF-PTCD1, ATP6V0A2, ATP8B3, AUNIP, AURKA, AURKB, AVL9, AXIN2, AZGP1, B3GNT3, B3GNT4, BAK1, BCL2L12, BCL9L, BEAN1, BICD1, BIRC5, BMAL2, BMERB1, BMP2, BMP6, BNIP3, BOP1, BORA, BPIFA1, BPIFB1, BRCA1, BRCC3, BRINP1, BRIP1, BRIX1, BSPRY, BTG2, BTNL9, BUB1, BUB1B, BYSL, BZW1, BZW2, C11orf16, C11orf96, C11orf97, C12orf75, C14orf132, C16orf89, C1QTNF7, C1orf87, C22orf15, C4BPA, C4orf46, C5orf34, C6orf118, C6orf141, C7, CA12, CA2, CA4, CA9, CABCOCO1, CACNA2D2, CACYBP, CALCA, CALML4, CALU, CAND1, CAPN1, CAPN8, CAPN9, CAPSL, CARD14, CARHSP1, CASP2, CATSPER1, CATSPERD, CAVIN2, CBX1, CBX3, CCDC137, CCDC150, CCDC17, CCDC190, CCDC60, CCDC71L, CCDC86, CCL14, CCL17, CCL19, CCL20, CCL21, CCM2, CCN2, CCN5, CCNA2, CCNB1, CCNB2, CCND1, CCNE1, CCNE2, CCNF, CCNG2, CCNP, CCT2, CCT5, CCT6A, CD109, CD1C, CD207, CD274, CD2AP, CD302, CD34, CD36, CD47, CD52, CD79A, CDA, CDC20, CDC25B, CDC25C, CDC42BPG, CDC45, CDC6, CDC7, CDCA2, CDCA3, CDCA4, CDCA5, CDCA7, CDCA8, CDCP1, CDH1, CDH24, CDH3, CDHR3, CDHR4, CDK1, CDK16, CDK4, CDK5R1, CDKN3, CDO1, CDT1, CEACAM1, CELSR3, CENPA, CENPE, CENPF, CENPH, CENPI, CENPK, CENPL, CENPM, CENPN, CENPO, CENPU, CENPW, CEP250, CEP55, CEP72, CEP85, CERCAM, CERS6, CES1, CFAP100, CFAP107, CFAP126, CFAP141, CFAP144, CFAP157, CFAP20DC, CFAP221, CFAP276, CFAP43, CFAP46, CFAP52, CFAP65, CFAP70, CFAP73, CFAP77, CFAP90, CFAP95, CFB, CFD, CGNL1, CHAF1A, CHAF1B, CHEK1, CHIT1, CHML, CHRDL1, CHTF18, CIBAR2, CIMAP3, CIMIP1, CIMIP2B, CIMIP2C, CIP2A, CKAP2, CKAP2L, CKAP5, CKS1B, CKS2, CLCF1, CLCN2, CLCN7, CLDN12, CLDN18, CLDN2, CLDN3, CLDN4, CLDN5, CLDND1, CLEC14A, CLEC3B, CLEC4E, CLPSL2, CLSPN, CLU, CLUH, CMAS, CMSS1, CNN1, CNNM4, CNRIP1, COA7, COCH, COL11A1, COL14A1, COL1A1, COL6A6, COPB2, COPS6, CORO2B, COX4I2, COX7A1, COXFA4L3, CP, CPA3, CPAMD8, CPB2, CPD, CPOX, CPSF4, CRABP2, CREB3L1, CRLF1, CRLF2, CRTAC1, CRYAB, CRYBG3, CSAG1, CSE1L, CSF2, CSF3, CSRNP1, CST3, CST6, CSTF2, CT83, CTHRC1, CTNNB1, CTSA, CTSB, CTSC, CTSE, CTSV, CTTN, CUEDC1, CUL4B, CUL7, CX3CL1, CXCL10, CXCL11, CXCL12, CXCL9, CXCR2, CYBRD1, CYCS, CYGB, CYP24A1, CYP4B1, CYS1, CYTL1, CYYR1, DAAM2, DACT2, DARS2, DBF4, DBF4B, DBN1, DBNDD1, DBR1, DCAF13, DCAF4, DCBLD2, DCDC2B, DCN, DCUN1D4, DCUN1D5, DDIAS, DDX11, DDX3Y, DDX47, DDX52, DDX55, DEFB4A, DEK, DENR, DEPDC1, DEPDC1B, DEPP1, DERA, DES, DHCR7, DHFR, DHRS11, DHX37, DIAPH3, DIPK2B, DKC1, DKK1, DKK3, DLC1, DLEC1, DLGAP5, DMBT1, DMBX1, DNAAF1, DNAAF5, DNAH10, DNAH9, DNAI1, DNAI2, DNAJC2, DNAJC9, DNALI1, DNASE1L3, DNASE2B, DNMT3A, DNMT3B, DNTTIP1, DPP4, DPT, DPY19L1, DSC2, DSCC1, DSG2, DSN1, DSP, DTL, DTX2, DTX3L, DTYMK, DUOX1, DUOXA1, DUSP14, DYNLRB2, E2F1, E2F2, E2F3, E2F7, E2F8, EBP, ECE2, ECRG4, ECSCR, ECT2, EDNRB, EFCC1, EFNA4, EFNA5, EFTUD2, EGF, EGFR, EGLN3, EHF, EIF2AK2, EIF2S1, EIF3B, EIF4EBP1, EIF4G1, EIF6, ELAPOR1, ELMO3, ELN, EMB, EMC1, EMCN, EME1, EMG1, ENO1, ENO2, ENPP2, ENTREP1, EPCAM, EPHA1, EPHA10, EPHB2, EPHB4, EPHB6, EPHX3, EPN3, ERCC6L, EREG, ERG, ERGIC2, ERICH3, ERLN, ERO1A, ERRFI1, ESAM, ESCO2, ESPL1, ESPN, ESRP1, ESYT2, EVA1C, EVPL, EXO1, EZH2, F11, F12, FABP4, FADD, FADS1, FAM107A, FAM111B, FAM162A, FAM162B, FAM199X, FAM216B, FAM241B, FAM3C, FAM3D, FAM50A, FAM81B, FANCA, FANCD2, FANCG, FANCI, FAP, FASTKD4, FAXC, FBLN1, FBLN5, FBXO32, FBXO45, FCER1A, FCGBP, FEN1, FER1L6, FEZ1, FGD5, FGF11, FGFBP1, FGFR2, FGFR4, FHIP1A, FHL1, FHL5, FHOD3, FIBIN, FIGNL1, FILIP1, FIRRM, FKBP10, FKBP4, FMO2, FMO3, FMOD, FN1, FOS, FOSB, FOXK1, FOXM1, FRMD5, FRY, FRZB, FSCN1, FXR1, FXYD1, FXYD6, G2E3, G3BP1, G6PD, GABRE, GALNT14, GALNT6, GANAB, GAPDH, GAR1, GART, GAS6, GATA6, GBE1, GBP1, GBP5, GCLC, GCLM, GCSH, GDF10, GFPT1, GFRA1, GGCT, GGH, GGT6, GGTLC1, GGTLC3, GINS1, GINS2, GINS3, GINS4, GJB1, GJB2, GJB3, GKN2, GLS, GMPS, GNG11, GNPNAT1, GOLM1, GOLT1B, GPATCH2L, GPC2, GPC3, GPD2, GPI, GPIHBP1, GPM6A, GPR162, GPR37, GPR87, GPRIN1, GPSM2, GPX8, GREB1L, GREM1, GRHL1, GRHL3, GRIP1, GRK5, GSDMC, GSS, GSTA1, GSTM5, GTPBP10, GTPBP4, GTSE1, GYPC, H2AC13, H2AC19, H2AC6, H2AX, H2AZ1, H2AZ2, H2BC11, H2BC12, H2BC12L, H2BC15, H2BC17, H2BC18, H2BC5, H3C10, H4C14, H4C16, H4C8, HACD2, HASPIN, HBA1, HBA2, HBB, HELLS, HHIP, HHIPL2, HIF1A, HIGD1B, HILPDA, HJURP, HK2, HLA-A, HLA-G, HLTF, HMCN1, HMGA1, HMGA2, HMGB2, HMGB3, HMGCS2, HMMR, HOATZ, HOMER3, HOPX, HORMAD1, HOXC10, HPGD, HPGDS, HPRT1, HPS3, HROB, HS3ST2, HS6ST2, HSD17B2, HSD3B7, HSP90AA1, HSP90B1, HSPA1A, HSPA1B, HSPA6, HSPB6, HSPD1, HSPE1, HTR3A, HYAL1, HYCC1, IBSP, IDO1, IFRD1, IGF2, IGF2BP2, IGF2BP3, IGFBP3, IGFBP7, IGFL2, IGSF10, IGSF9, IHH, IL1RN, IL20RA, IL20RB, IL23A, IL27RA, IL33, IL36G, IL36RN, IL37, IL4I1, IL5RA, INCENP, INMT, INPPL1, INSYN1, INTS13, IPO4, IQANK1, IQGAP3, IRAK1, IRS1, IRX1, IRX2, ISG15, ITCH, ITGA10, ITGA2, ITGA3, ITGA8, ITGAV, ITGB3, ITGB8, ITGBL1, ITIH5, ITLN2, ITPKA, IVL, JAM2, JCHAIN, JPT1, KCNJ15, KCNK3, KCNK5, KCNMB3, KCNMB4, KCNN4, KCNQ1, KCNQ3, KCTD5, KDELR2, KHDC4, KIF11, KIF14, KIF15, KIF18A, KIF18B, KIF20A, KIF20B, KIF23, KIF2C, KIF4A, KIFC1, KIFC2, KLC3, KLF15, KLF2, KLHL17, KLHL5, KLK10, KLK11, KLK12, KNL1, KNOP1, KNSTRN, KNTC1, KPNA1, KPNA2, KPNB1, KRT13, KRT16, KRT18, KRT19, KRT23, KRT6A, KRT8, KRT80, KYNU, LAD1, LAGE3, LAMB3, LAMC2, LAMP3, LCN2, LDB2, LDHA, LDLRAD2, LETM1, LGALS4, LGI3, LGSN, LHFPL6, LIG1, LIMK1, LIMS2, LIPG, LLPH, LMCD1, LMNB1, LMNB2, LMOD1, LNPK, LOX, LOXL2, LPIN3, LPL, LRATD2, LRFN4, LRP8, LRRC31, LRRC32, LRRC36, LRRC42, LRRC59, LRRC71, LRRC74B, LRRK2, LSG1, LSM5, LSR, LTBP3, LTBR, LTK, LY6D, LY6E, LY6H, LY6K, LYAR, LYN, LYPD1, LYPD3, LYVE1, LYZ, MACC1, MAD2L1, MAGEA3, MAGEA6, MAGOHB, MAL, MAL2, MAMDC2, MAN2A1, MANEAL, MAOB, MAP1LC3A, MAP3K9, MAP7D2, MAPK10, MAPK12, MAPK13, MARVELD3, MATN2, MB, MBOAT2, MCM10, MCM2, MCM3, MCM4, MCM5, MCM6, MCM7, MCM8, MCTP2, MDH2, MDK, MEAK7, MED14, MELK, MELTF, MEST, MET, METTL2A, METTL2B, METTL8, MEX3A, MEX3D, MFAP4, MFN1, MGP, MGST1, MIA, MICB, MIF, MIMS1, MIS18A, MIX23, MKI67, MMD, MMP11, MMP12, MMP13, MMP14, MMP17, MMP19, MMP7, MMP9, MMRN1, MMS22L, MND1, MNMIP1, MORN5, MOXD1, MRE11, MRGBP, MRPL12, MRPL13, MRPL19, MRPL3, MRPS10, MRPS12, MRPS22, MRPS23, MRPS24, MRPS30, MRPS35, MS4A15, MS4A8, MSH2, MSH6, MSLN, MSMB, MSRB3, MSTO1, MT1M, MTBP, MTFR2, MTHFD1, MTHFD2, MTPN, MUC16, MUC20, MUC21, MUC4, MUC5AC, MUC6, MUCL3, MUSTN1, MYBL1, MYBL2, MYEOV, MYH11, MYL9, MYO19, MYO1G, MYO3B, MYO5B, MYO6, MYO7A, MYZAP, NAA25, NAA50, NABP1, NACC1, NAMPT, NAT9, NCAPD2, NCAPD3, NCAPG, NCAPG2, NCAPH, NCBP2, NCKAP1, NCS1, NDC1, NDC80, NDRG1, NDRG2, NDUFC2-KCTD14, NECTIN1, NECTIN4, NEGR1, NEIL3, NEK2, NEMP1, NET1, NETO2, NFE2L3, NFIX, NFKBIZ, NFYA, NGEF, NHERF1, NIFK, NIP7, NIPA1, NIPSNAP1, NKD2, NLN, NMD3, NME1, NME1-NME2, NMNAT2, NMT1, NMU, NNMT, NOM1, NOP2, NOP56, NOSTRIN, NOTCH2, NOTCH3, NOTCH4, NOTUM, NPEPPS, NPIPB4, NPR1, NQO1, NR0B2, NR4A1, NR4A3, NSD2, NSDHL, NSUN2, NT5E, NUDCD1, NUDT1, NUF2, NUFIP2, NUP107, NUP155, NUP205, NUP37, NUP62, NUP62CL, NUSAP1, NWD1, OAS1, OAS3, OCIAD2, ODAD3, OIP5, OLA1, OMG, ONECUT1, OPA1, ORC1, ORC4, ORC5, ORC6, OSBPL7, OSGIN1, OSMR, OTUD6B, OTULINL, OVOL1, P2RY6, P3H2, P3H4, P4HA1, P4HA2, P4HB, PA2G4, PABIR2, PACC1, PACRG, PADI1, PAEP, PAFAH1B3, PAICS, PAK1IP1, PAK6, PALM, PALMD, PAQR3, PAQR4, PARD3, PARP12, PARP14, PARPBP, PBK, PCCB, PCDH7, PCED1B, PCLAF, PCNA, PCP4L1, PDAP1, PDCD11, PDF, PDIA2, PDIA4, PDK1, PDK4, PDLIM4, PDP1, PDZD11, PDZK1IP1, PEBP4, PEG10, PELI2, PENK, PERP, PFKFB4, PFKP, PFN2, PGAM1, PGAM5, PGC, PGD, PGK1, PGM2L1, PGM5, PHB1, PHF6, PHGR1, PHKA1, PHLDA2, PHYHD1, PIF1, PIGR, PIGW, PIGX, PIMREG, PIP4K2C, PIP5K1B, PITX1, PKM, PKMYT1, PKNOX2, PKP3, PLA2G10, PLA2G1B, PLA2G2A, PLA2G4F, PLA2G5, PLAAT1, PLAC8, PLAC9, PLAT, PLAU, PLAUR, PLCB1, PLCB3, PLEC, PLEKHB1, PLEKHG6, PLEKHN1, PLIN3, PLK1, PLK4, PLOD2, PLOD3, PLS3, PLXNA1, PLXNA2, PLXNA3, PLXNB3, PM20D2, PMAIP1, PNPO, POC1A, PODN, POLA2, POLD2, POLE, POLE2, POLQ, POLR1G, POLR2H, PON2, POP7, PPARD, PPAT, PPFIA4, PPIA, PPIF, PPIL1, PPM1G, PPP1R14A, PPP1R14B, PPP1R14D, PPP2R3A, PRAME, PRC1, PRELID3B, PRELP, PRG4, PRICKLE3, PRKDC, PRLR, PROM1, PROM2, PRPF40A, PRR11, PRRG4, PRRT2, PRSS12, PRSS22, PRSS53, PSAT1, PSMB9, PSMC2, PSMC3IP, PSMD11, PSMD12, PSMD14, PSMD2, PSMD3, PSPH, PSRC1, PTCD3, PTGDS, PTGES, PTGIS, PTH1R, PTPRF, PTPRH, PTPRN2, PTTG1, PUS1, PUS7, PVR, PYCR1, PYGL, QTRT2, RAB27B, RAB38, RAB5IF, RAC3, RACGAP1, RAD51, RAD51AP1, RAD52, RAD54B, RAD54L, RAI2, RALGPS2, RAMP2, RAMP3, RAN, RANBP1, RAP1GAP, RAPGEF3, RAPH1, RASA2, RASAL2, RASGRF1, RASIP1, RBM12B, RBM28, RBM41, RBP7, RCC1, RCN1, RCOR2, RECQL, RECQL4, REEP6, REG4, RFC2, RFC3, RFC4, RFC5, RFWD3, RFX2, RGCC, RGS11, RGS17, RGS20, RHBDF2, RHEB, RHNO1, RHOB, RHOBTB2, RHOF, RHOV, RHPN2, RIF1, RIIAD1, RIN1, RIOX2, RIPK2, RMI2, RNASE1, RNASEH2A, RNF128, RNF213, RNF43, ROBO2, ROPN1L, RPA3, RPE, RPL39L, RPP40, RPS4Y1, RRM1, RRM2, RRP1, RRS1, RSKR, RSPH1, RSPH4A, RSRC1, RTKN, RTN4RL2, RUMY2, RUMY4, RUVBL1, S100A10, S100A14, S100A16, S100A2, S100A7, S1PR1, SAA1, SAA2, SAC3D1, SACK1A, SACK1D, SACK1H, SALL4, SAPCD2, SASS6, SC5D, SCARA3, SCARA5, SCD, SCEL, SCG5, SCGB1A1, SCGB2A1, SCGB3A1, SCGB3A2, SCN4B, SCN7A, SCNN1G, SCTR, SCUBE2, SEC14L6, SEC23A, SEC61G, SELENBP1, SELENOI, SELENOP, SELP, SEMA3A, SEMA4B, SEMA4C, SENP2, SENP5, SEPTIN4, SERP2, SERPINB1, SERPIND1, SERPINF1, SEZ6L2, SFN, SFRP4, SFTPA1, SFTPA2, SFTPB, SFTPC, SFTPD, SFXN1, SGCA, SGO1, SGO2, SGPP2, SH3RF2, SHCBP1, SHE, SHMT2, SIX4, SKA1, SKA3, SKP2, SLBP, SLC12A8, SLC16A3, SLC16A9, SLC20A1, SLC22A3, SLC25A10, SLC25A36, SLC25A37, SLC25A39, SLC25A40, SLC25A43, SLC26A9, SLC27A3, SLC29A2, SLC2A1, SLC35A2, SLC35A3, SLC35F2, SLC35F5, SLC37A3, SLC38A1, SLC41A2, SLC43A3, SLC47A1, SLC52A2, SLC5A3, SLC6A14, SLC6A8, SLC7A2, SLC7A5, SLC9A7, SLFN13, SLFN5, SLIT3, SLPI, SMC1A, SMC4, SMOC2, SMS, SNCA, SNCG, SNORC, SNRPD1, SNRPE, SNTN, SORBS2, SOWAHB, SOX17, SOX4, SOX7, SPAG4, SPAG5, SPAG6, SPARCL1, SPATA18, SPATS2L, SPC24, SPC25, SPDL1, SPDYE6, SPINDOC, SPINK1, SPINK4, SPINT1, SPINT2, SPMIP6, SPOCD1, SPON1, SPP1, SPRR1B, SPRR2A, SPRR2D, SPRR2E, SPRR2F, SPTB, SPTBN2, SRD5A1, SRD5A3, SREBF1, SRPK1, SRPK2, SRPK3, SRPX, SRPX2, SRXN1, SS18L1, SSBP1, SSC4D, SSX2IP, ST14, STAG3, STAT1, STC2, STEAP1, STEAP2, STEAP4, STIL, STIP1, STK26, STK31, STMND1, STRA6, STRIP2, STX1A, STYK1, SULT1C4, SULT2B1, SUSD2, SUV39H2, SVEP1, SYCP2, SYNGR1, SYNJ2, SYNPO2, SYT1, SYT12, SYT15, SYT7, TACC3, TACSTD2, TAF4, TAGLN, TAL1, TAMALIN, TANC2, TAP1, TAP2, TARS1, TBC1D3B, TBKBP1, TBL1XR1, TBX4, TBX5, TCF19, TCF21, TCOF1, TDRD10, TDRKH, TEDC2, TEKT1, TEKT2, TES, TESC, TESMIN, TFAM, TFAP2A, TFF1, TFF2, TFF3, TFG, TFPI2, TFRC, TGFA, TGFBI, TGFBR3, THOC3, TICRR, TIMCC, TIMELESS, TIMM8A, TK1, TKT, TM4SF5, TMA16, TMEM100, TMEM106B, TMEM106C, TMEM119, TMEM130, TMEM132A, TMEM165, TMEM171, TMEM184A, TMEM185B, TMEM190, TMEM204, TMEM209, TMEM265, TMEM33, TMEM38B, TMEM39A, TMEM41A, TMEM45B, TMEM59L, TMEM63C, TMEM87B, TMEM88, TMPO, TMPRSS11E, TMPRSS13, TMPRSS3, TMPRSS4, TMT1A, TMT1B, TNC, TNFAIP2, TNFRSF10A, TNFRSF19, TNFRSF21, TNNC1, TNNT1, TNXB, TOGARAM2, TOM1L1, TOMM40, TOMM70, TONSL, TOP1, TOP2A, TOP6BL, TOPBP1, TPBG, TPI1, TPPP3, TPSAB1, TPSB2, TPSD1, TPX2, TRAIP, TRIB3, TRIM16, TRIM29, TRIM31, TRIM47, TRIM59, TRIO, TRIP13, TRIP6, TRMT10C, TROAP, TRRAP, TSKU, TSPAN19, TSPAN6, TSPAN7, TSPAN8, TSR1, TTC9, TTF2, TTK, TTYH3, TUBA1B, TUBA1C, TUBA4B, TUBB, TUBB3, TUBG1, TWNK, TXNDC17, TXNRD1, TYMS, U2SURP, UACA, UBA6, UBD, UBE2C, UBE2D1, UBE2S, UBE2T, UBE2W, UBE2Z, UBFD1, UBL4A, UBXN10, UCN3, UGDH, UHMK1, UHRF1, UMPS, UNC5CL, UNG, UPP1, UQCC3, USP14, USP35, VARS1, VBP1, VEGFA, VEGFD, VMA21, VMP1, VSIG1, VSIG2, VWA3A, VWA3B, VWDE, VWF, WARS1, WDHD1, WDR12, WDR3, WDR38, WDR4, WDR62, WDR76, WFDC10B, WFDC3, WIF1, WNT7B, WRNIP1, XAGE1A, XAGE1B, XDH, XKRX, XPO1, XPOT, XPR1, XRCC2, YARS2, YBX2, YEATS2, YES1, YKT6, YWHAG, YWHAZ, ZBBX, ZBTB16, ZBTB33, ZC3HAV1L, ZDHHC11B, ZDHHC23, ZDHHC9, ZFC3H1, ZFP36, ZMIZ2, ZMYND10, ZNF107, ZNF114, ZNF138, ZNF185, ZNF207, ZNF217, ZNF367, ZNF384, ZNF385B, ZNF544, ZNF587, ZNF623, ZNF639, ZNF680, ZNF714, ZNF726, ZNF736, ZWINT, ZYG11A
